Paper: PMC11310122
Source: Rummagene, which extracts columns of genes from supplementary tables. Genes are given as human symbols even where the study used another organism, and not in the table's order.

Column: Table3.XLSX-Sheet1-Supplementary_Table_S3_The_list_of_immune_molecules_from_the_Human_Protein_Atlas_HPA
Genes (117): C1QB, C1QBP, C1QC, C1R, C1RL, C2, C3, C4A, C4B, C4BPA, C4B_2, C5, C6, C7, C8A, C8G, C9, CD109, CD14, CD163, CD248, CD276, CD36, CD37, CD44, CD47, CD55, CD59, CD63, CD68, CD70, CD74, CD81, CD82, CD9, CD93, CFB, CFH, CFI, CSF1R, CXCL12, EGFL8, EGFR, FCN1, FCN3, FGF2, FGF7, FGFBP1, HDGF, HDGFL2, HDGFL3, HGF, HGFAC, IFI16, IFI35, IFIT1, IFIT5, IFITM1, IFITM3, IFNAR1, IFRD2, IGF2BP2, IGF2R, IGFALS, IGFBP5, IGFBP6, IGFBP7, IL16, IL17D, IL18, IL1RAP, IL1RN, IL4I1, IL6ST, ILF2, ILF3, ITGA1, ITGA11, ITGA2, ITGA2B, ITGA3, ITGA5, ITGA6, ITGA7, ITGA8, ITGA9, ITGAM, ITGAV, ITGAX, ITGB1, ITGB2, ITGB3, ITGB4, ITGB5, ITGB7, MASP1, MEGF6, MMP10, MMP12, MMP14, MMP19, MMP2, MMP23B, MMP28, MMP3, MMP9, OGFR, PDGFD, PDGFRA, PDGFRB, PDGFRL, SERPING1, TGFB1I1, TGFBI, TGFBR3, TNFSF12-TNFSF13, TNFSF13
